Paper: PMC8459824
Source: Rummagene, which extracts columns of genes from supplementary tables. Genes are given as human symbols even where the study used another organism, and not in the table's order.

Column: 41576_2021_414_MOESM1_ESM.xlsx-SUPPLEMENTARY_TABLE_1-Unnamed_3
Caption: Many more GWAS followed and, to date, nearly 60 GWAS have identified more than **1**  Supplementary Information
Genes (1086): AARS1, ABCG2, ABHD17A, ABHD17C, ABTB3, ACACA, ACBD5, ACHE, ACSF3, ACSS1, ACTR1B, ADAM10, ADAMTS17, ADAMTS6, ADAMTSL3, ADARB1, ADCY3, ADCY5, ADCY9, ADGRB2, ADGRB3, ADGRG6, ADGRL2, ADH1B, ADK, AFF3, AGAP1, AGAP3, AGBL4, AK5, AKAP6, AKT3, ALCAM, ALDH2, ALKBH3, ALPK1, AMBRA1, AMN, ANAPC4, ANK3, ANKDD1B, ANKRD26, ANKRD28, ANKRD31, ANKRD52, ANKS1A, ANKS1B, ANKS6, ANO10, AP1S1, AP3B1, APOC1, ARAP1, ARHGAP15, ARHGEF7, ARIH2, ARL14EP, ARL2, ARL8A, ARPP21, ART3, ASB3, ASB4, ASCC3, ASH1L, ASIC2, ASXL3, ATG4B, ATP10B, ATP5MF-PTCD1, ATXN1, AUTS2, AXIN1, B3GALNT2, BABAM2, BACE2, BACH1, BAG6, BAIAP2, BANK1, BARX1, BBC3, BBS4, BBX, BCL11A, BCL11B, BCL2, BCL2L13, BCL7A, BCL7C, BDKRB2, BEND6, BFAR, BID, BLTP3A, BMAL1, BMAL2, BMPR1B, BNC2, BNIPL, BPTF, BRAP, BRCA1, BRSK2, BRWD1, BSN, BTBD7, BTBD9, BTRC, C12orf42, C17orf58, C1QTNF4, C2, C2CD4A, C3orf38, C9orf153, CACNA1C, CACNA1D, CACNA2D2, CACNB2, CACNG2, CACNG3, CADM1, CADM2, CADPS, CADPS2, CALB2, CALCR, CALML6, CALN1, CAMKMT, CAMKV, CAMTA1, CAST, CASZ1, CBX5, CCDC171, CCDC61, CCK, CCND1, CCNE1, CCNL1, CCP110, CCSER1, CD47, CDC123, CDC25A, CDC25C, CDH12, CDH13, CDH22, CDH7, CDHR4, CDK11B, CDK2AP1, CDKAL1, CDYL, CELA2B, CELF1, CENPO, CEP120, CEP164, CERT1, CFAP251, CFAP74, CFL1, CGGBP1, CHFR, CHID1, CHMP3, CHORDC1, CHP2, CHST8, CIRSR, CKAP5, CKB, CLIP1, CLVS1, CMIP, CMKLR2, CNNM2, CNTNAP2, COBLL1, COG4, COL16A1, COMMD10, COMT, COP1, COX6A1, CPEB3, CPEB4, CPNE4, CPNE7, CPS1, CPSF6, CRB1, CRB2, CRIM1, CRTAC1, CRTC1, CRYZL2P-SEC16B, CSDE1, CSMD1, CSMD2, CSNK1G2, CSNK2A2IP, CSPG5, CSTPP1, CTBP2, CTNNA2, CTSS, CWC27, CWH43, CYP20A1, CYP2E1, DAB1, DCAF12, DCAF4, DCAF7, DCC, DCST2, DDC, DDX20, DEFB136, DENND1A, DGKB, DGKG, DGKI, DGLUCY, DHX36, DIAPH1, DIAPH3, DIDO1, DIS3L, DLG2, DLG4, DLGAP4, DLK1, DMD, DMXL2, DNAH14, DNAJB2, DNAJC1, DNAJC11, DNAJC27, DNAJC5, DNALI1, DNER, DNM1, DNMT3A, DOC2A, DOCK3, DOCK4, DPF3, DPH6, DPP4, DPP6, DPYD, DPYSL5, DSCAM, DTNB, DUSP6, DUSP9, DYNC1I2, DYNC2H1, DYRK1A, E2F3, EBF1, EBF3, EBLN1, EDEM3, EEF1A2, EEF1AKMT4-ECE2, EFEMP2, EFNA5, EFR3A, EFR3B, EHBP1, EHBP1L1, EHMT1, EIF4G1, ELAVL4, ELOVL3, ELP3, ELP4, EMC3, EML2, ENAH, ENTPD6, EPB41L4B, EPHA3, EPHA7, EPHB1, ERBB3, ERBB4, ERC2, ESPL1, ESRP1, ESRRA, ETV5, EVI5, EXT1, EYS, F13B, FAIM2, FAM114A2, FASN, FBXL17, FBXL18, FBXO21, FEZ2, FGFR1, FGFR4, FHIP1B, FHIT, FHL2, FIBCD1, FIGN, FKBP5, FLT3, FNBP4, FOSL1, FOXO3, FOXP2, FPGT-TNNI3K, FREM1, FSTL5, FTO, GAB1, GAB2, GABBR2, GABRB3, GALC, GALK1, GALNT13, GALNT16, GALNT9, GALNTL6, GBE1, GBF1, GCKR, GCNT4, GDF15, GFPT1, GFRAL, GGNBP2, GIPC2, GIPR, GLP2R, GLRA1, GLTP, GLYR1, GNAI3, GNAQ, GNAT2, GNGT1, GNL2, GNRH2, GOLGA2, GOLGA3, GON4L, GPC1, GPN3, GPR101, GPR139, GPR149, GPR151, GPR65, GPRC5B, GRB14, GRIA1, GRID1, GRID2, GRIN3A, GRM3, GRM5, GRM8, GRP, GSAP, GSDMB, GSK3B, GTF2I, GTF3A, GYG1, H2BC5, HACD2, HAPSTR1, HBEGF, HCAR1, HCK, HCN4, HCRTR2, HECTD4, HEG1, HERC4, HEY2, HEYL, HHLA2, HIP1, HIP1R, HIVEP1, HIVEP2, HIVEP3, HLA-DQA1, HM13, HMGA1, HMGB1, HNF1B, HNF4G, HRH1, HS6ST3, HSPA12A, HTR1F, HUWE1, ICA1L, IFNGR1, IFT38, IFT56, IFT57, IGF1R, IGF2BP1, IGF2BP2, IGHMBP2, IGLON5, IGSF9B, IL13RA1, ILRUN, INKA2, INO80, INO80E, INPP4B, INVS, IPO9, IQCF6, IQCH, IQCK, IQGAP3, IQSEC1, IRX1, ISCA1, ITGAX, ITGB3, ITIH1, ITIH3, JADE2, JAKMIP3, JAZF1, JHY, JMJD1C, JUND, KANSL1, KAT6B, KAT8, KCNB2, KCND3, KCNH2, KCNJ11, KCNJ12, KCNJ6, KCNK3, KCNMA1, KCNQ1, KCNQ5, KCNS3, KCTD13, KCTD15, KCTD8, KDM1A, KDM2B, KIF15, KIF16B, KIF1C, KIRREL3, KIT, KLC1, KLF1, KLF14, KLF16, KLF3, KLF7, KLF9, KLHL27, KLHL32, KMT2A, KNTC1, KRTAP4-11, KRTAP4-12, KRTAP4-9, KSR2, L1TD1, L3MBTL3, LACTBL1, LARS2, LCORL, LEMD2, LEPR, LGR4, LIMD1, LIN7C, LINGO1, LINGO2, LMBRD1, LMNA, LMNB1, LMO7, LMOD1, LMX1B, LONRF2, LOXL4, LPL, LPP, LRFN2, LRMDA, LRP1B, LRRC1, LRRC25, LRRC55, LSAMP, LTO1, LUZP1, LYSMD2, LYZL4, MACF1, MACROD2, MAD1L1, MAD2L1BP, MAFB, MAGI2, MALRD1, MAML3, MAN1A1, MAP2K1, MAP2K2, MAP2K5, MAP3K12, MAP3K3, MAP4, MAP4K4, MAPK1, MAPK11, MAPK3, MAPKAPK3, MAPKBP1, MAPT, MARK3, MARK4, MASP2, MAST2, MAST3, MAST4, MAU2, MCC, MCM6, MCTP1, MDGA2, MED27, MEF2C, MEF2D, MEGF11, METAP1D, METTL15, MEX3A, MFAP2, MFAP3, MGA, MGST1, MICALL1, MICOS10-NBL1, MIGA1, MINDY2, MITF, MLIP, MLLT10, MLN, MLXIP, MMAB, MMS22L, MOK, MON1A, MPPED2, MRAS, MRM1, MROH8, MRPS14, MRTFA, MSI2, MSL2, MST1R, MTA3, MTCH2, MTIF3, MTOR, MVK, MYBPC3, MYH15, MYO18A, MYO19, MYO1E, N4BP2L1, NAALAD2, NADK, NALF1, NATD1, NBEA, NBEAL1, NCAM1, NCAM2, NCK1, NCOA1, NCOA6, NCR3LG1, NEBL, NECTIN2, NEGR1, NEK4, NEK6, NEO1, NFAT5, NFIL3, NFU1, NHSL3, NID2, NKAIN2, NLGN1, NLRC3, NOTCH4, NOX4, NPAS1, NPAS4, NPC1, NPPB, NPTX1, NRAS, NRG1, NRXN1, NRXN2, NRXN3, NSD1, NSFL1C, NSUN3, NT5C2, NTHL1, NTM, NTNG1, NTRK2, NUCKS1, NUDCD3, NUDT21, NUP160, NUP210, NUP88, NUTM2F, NXPH4, OARD1, OGFOD1, OLA1, OLFM1, OLFM4, ONECUT1, OPCML, OPRM1, OPTC, OR5V1, OTUD7A, P2RX4, PA2G4, PACS1, PACSIN1, PAFAH1B2, PAM, PANK4, PARD3, PARD3B, PATJ, PAX2, PAX5, PCDH17, PCDH7, PCDH8, PCGF5, PDE1C, PDE4B, PDE4D, PDILT, PDS5B, PDXDC1, PDZRN4, PEPD, PFKFB4, PGPEP1, PHACTR1, PHF2, PHF20L1, PHF21A, PHLPP2, PIAS4, PIGK, PIK3C2G, PIK3C3, PIK3R3, PITPNM2, PJA1, PJA2, PKD1, PKD1L3, PKHD1, PLA2G6, PLAGL2, PLCB1, PLCB4, PLCD4, PLCH2, PLCL1, PLD2, PLEKHA5, PLEKHG4, PLXNB2, PMFBP1, PML, PNPLA2, PNPLA7, POC1B, POC5, POLK, POM121, POM121C, POMC, POMGNT2, POU2F1, POU6F1, POU6F2, PPARG, PPFIA3, PPL, PPM1G, PPM1K, PPP1CB, PPP1R10, PPP1R3A, PPP2R3A, PPP3CA, PPP6R3, PRDX5, PRIMA1, PRKCB, PRKCH, PRKD1, PRKG1, PRKN, PRMT2, PRMT6, PRMT7, PRPH2, PRR13, PRRC2C, PRSS37, PRUNE1, PSD4, PSIP1, PSMA5, PSMD3, PSME4, PTBP2, PTK2B, PTK6, PTP4A1, PTPN11, PTPN2, PTPN7, PTPRA, PTPRD, PTPRG, PTPRM, PTPRN, PTPRN2, PTPRS, PURG, PXK, QPCTL, RAB21, RAB27B, RAB3GAP1, RABEP1, RABGAP1L, RAC1, RAD52, RAI1, RALYL, RANBP17, RAPGEF3, RASA2, RBBP6, RBFOX1, RBM19, RBM6, RBMS1, RCAN2, RCC1L, REC114, REEP3, REEP5, RELN, RERE, REV1, REXO1, RFT1, RFTN2, RGS12, RGS17, RGS7BP, RIT2, RLF, RMC1, RMDN1, RNF103-CHMP3, RNF144B, ROBO1, ROBO2, RORA, RPAIN, RPGRIP1L, RPH3A, RPS10-NUDT3, RPS6KA5, RPTOR, RSBN1L, RSRC1, RSU1, RTN4, RTN4RL1, S100PBP, SAE1, SALL3, SALL4, SBK1, SBNO1, SCAP, SCARB2, SCG3, SCN2A, SCUBE3, SCYL1, SDCCAG8, SEC16B, SEMA3F, SEMA4D, SEMA6C, SEMA6D, SENP2, SEPSECS, SETBP1, SETD5, SEZ6L2, SF3A2, SF3B2, SGCZ, SGMS1, SGSM2, SH3RF3, SH3YL1, SHTN1, SIGLEC9, SINHCAF, SKAP1, SKAP2, SKIC2, SLA2, SLAIN1, SLC10A7, SLC14A2, SLC16A3, SLC22A11, SLC22A12, SLC22A3, SLC25A20, SLC25A26, SLC25A37, SLC25A44, SLC30A8, SLC35D4, SLC35E2B, SLC39A8, SLC41A1, SLC4A10, SLC6A4, SLC9B1, SLCO3A1, SLF2, SLIT2, SLIT3, SMARCA2, SMARCC1, SMCO4, SMG6, SMUG1, SNRPC, SNTB2, SNTG2, SNX11, SNX19, SNX4, SORBS1, SOS2, SOX5, SP1, SP4, SPARC, SPATA18, SPATA19, SPHKAP, SPRY3, SRGAP3, SRM, SSBP2, SSBP3, SSH2, SSR3, STAG1, STK24, STK33, STK39, STOML1, STX1B, SUGP1, SULF2, SUPT3H, SWI5, SYPL2, SYT10, SYT14, SYT16, SYT3, SYT4, TAF4, TAFA2, TAL1, TAOK2, TAPBP, TBC1D21, TBKBP1, TBX15, TBX18, TCAIM, TCEA2, TCERG1L, TCF12, TCF20, TCF4, TCF7L2, TEAD3, TEF, TENM2, TEX10, TEX29, TFAP2B, TFAP2D, TFDP2, TGFBRAP1, TKTL2, TLCD3B, TLE1, TLE4, TMEFF2, TMEM160, TMEM18, TMEM196, TMEM219, TMEM26, TMEM52, TMEM60, TNIK, TNKS, TNNI3K, TNRC6A, TNRC6B, TNRC6C, TOM1L1, TOMM40, TOX3, TPCN1, TPD52L2, TRAF3, TRAFD1, TRAIP, TREM2, TRIM35, TRIM47, TRIM65, TRIM66, TRIM73, TRIM8, TRIP11, TRIP12, TRPC7, TRPM3, TRPS1, TSNARE1, TSPAN4, TTC12, TTC34, TTLL11, TTLL4, TTLL5, TTLL6, TTLL7, TTLL8, TUBA4A, TULP1, TUSC3, TUT7, TWF2, UBAP2, UBASH3B, UBE2R2, UBE3D, UBN1, UBQLN4, UBXN7, UGGT2, ULK4, UNC5C, UNC79, UNCX, USP37, USP53, UTP4, VAC14, VEGFA, VGLL4, VIL1, VIRMA, VIT, VPS11, VPS13C, VRK1, VRK2, VSTM2L, VSX1, WBP1L, WDR20, WNK1, WSCD2, WWC1, XIRP2, XKR6, XXYLT1, YEATS2, YEATS4, YWHAB, YWHAZ, ZAP70, ZBTB16, ZBTB20, ZBTB35, ZBTB41, ZBTB7A, ZBTB7B, ZBTB7C, ZC3H3, ZC3H4, ZC3HAV1, ZCCHC4, ZCCHC7, ZCCHC8, ZDBF2, ZDHHC21, ZFHX3, ZFP64, ZFPM2, ZFYVE1, ZKSCAN5, ZMIZ2, ZMYM2, ZNF101, ZNF169, ZNF19, ZNF280D, ZNF436, ZNF536, ZNF646, ZNF771, ZNF821, ZSCAN31, ZSWIM6, ZWILCH, ZZZ3

Column: 41576_2021_414_MOESM1_ESM.xlsx-SUPPLEMENTARY_TABLE_2-Unnamed_6
Caption: Many more GWAS followed and, to date, nearly 60 GWAS have identified more than **1**  Supplementary Information
Genes (651): ABCG2, ABTB3, ACACA, ACHE, ACSF3, ACTR1B, ADAM10, ADAMTS17, ADAMTSL3, ADARB1, ADCY5, ADCY9, ADGRB3, ADGRG6, ADGRL2, ADH1B, ADK, AGAP1, AGBL4, AKAP6, AKT3, ALDH2, ALPK1, AMBRA1, ANAPC4, ANK3, ANKRD26, ANKRD28, ANKS1B, ANKS6, ANO10, AP1S1, AP3B1, ARAP1, ARHGAP15, ARL2, ARPP21, ASB4, ASCC3, ASH1L, ASIC2, ASXL3, ATG4B, ATP10B, ATP5MF-PTCD1, ATXN1, AUTS2, AXIN1, B3GALNT2, BABAM2, BACE2, BACH1, BAIAP2, BANK1, BBX, BCL11B, BCL2, BDKRB2, BFAR, BID, BMAL1, BMPR1B, BNC2, BPTF, BRSK2, BRWD1, BTBD7, BTBD9, BTRC, C12orf42, CACNA1C, CACNA1D, CACNB2, CACNG2, CADM1, CADM2, CADPS, CADPS2, CALCR, CALN1, CAMKMT, CAMTA1, CASZ1, CBX5, CCDC171, CCDC61, CCK, CCSER1, CD47, CDC123, CDC25C, CDH12, CDH22, CDH7, CDK2AP1, CDKAL1, CDYL, CELA2B, CEP120, CFAP74, CHFR, CHID1, CKAP5, CLIP1, CLVS1, CMIP, CNTNAP2, COBLL1, COG4, COL16A1, COMMD10, COMT, COP1, COX6A1, CPEB3, CPEB4, CPNE4, CPNE7, CPS1, CPSF6, CRB1, CRB2, CRTC1, CSMD1, CSMD2, CSPG5, CTBP2, CTSS, CWH43, CYP2E1, DAB1, DCAF7, DCC, DDC, DDX20, DEFB136, DENND1A, DGKB, DGKG, DGKI, DHX36, DIAPH1, DIAPH3, DIDO1, DLG2, DLG4, DLGAP4, DMD, DNAJC11, DNAJC27, DOCK3, DOCK4, DPF3, DPH6, DPP6, DPYD, DSCAM, DUSP9, DYNC1I2, DYNC2H1, DYRK1A, EBF1, EBF3, EDEM3, EEF1A2, EFNA5, EFR3A, EHBP1, EHMT1, ELP3, EMC3, ENAH, ENTPD6, EPB41L4B, EPHA3, EPHA7, EPHB1, ERBB4, ERC2, EVI5, EXT1, EYS, FASN, FBXL17, FBXL18, FBXO21, FGFR1, FGFR4, FHIP1B, FHIT, FIBCD1, FIGN, FLT3, FOXO3, FOXP2, FSTL5, FTO, GAB1, GAB2, GABRB3, GALNT13, GALNT16, GALNT9, GALNTL6, GCKR, GFPT1, GFRAL, GGNBP2, GLP2R, GLRA1, GLTP, GLYR1, GNAQ, GNAT2, GNL2, GNRH2, GON4L, GPC1, GPN3, GPR101, GPR151, GPRC5B, GRID1, GRID2, GRIN3A, GRM3, GRM5, GRM8, GRP, GSDMB, GSK3B, GTF2I, GYG1, H2BC5, HBEGF, HEG1, HERC4, HEY2, HIP1, HIVEP1, HIVEP2, HIVEP3, HM13, HMGB1, HNF1B, HNF4G, HRH1, HS6ST3, HTR1F, HUWE1, ICA1L, IFNGR1, IGF1R, IGF2BP2, IGSF9B, IL13RA1, INO80, INPP4B, INVS, IQCF6, IQSEC1, ISCA1, ITGB3, JADE2, JAKMIP3, JAZF1, KANSL1, KCNB2, KCNH2, KCNJ12, KCNJ6, KCNK3, KCNMA1, KCNQ1, KCNQ5, KCNS3, KCTD15, KDM2B, KIRREL3, KIT, KLF14, KLF7, KLF9, KLHL27, KLHL32, KMT2A, KRTAP4-11, KSR2, L3MBTL3, LCORL, LEMD2, LEPR, LIMD1, LINGO2, LMNB1, LMO7, LMX1B, LONRF2, LOXL4, LPL, LPP, LRMDA, LRP1B, LRRC1, LRRC55, LSAMP, LUZP1, MACF1, MACROD2, MAFB, MAGI2, MALRD1, MAML3, MAN1A1, MAP2K5, MAP3K12, MAP4, MAP4K4, MAPK1, MASP2, MAST2, MAST4, MCM6, MCTP1, MDGA2, MED27, METAP1D, METTL15, MFAP2, MFAP3, MGA, MGST1, MICALL1, MITF, MLIP, MLLT10, MON1A, MRAS, MROH8, MSI2, MSL2, MTA3, MTCH2, MTIF3, MVK, MYO18A, MYO1E, NALF1, NBEA, NBEAL1, NCAM1, NCAM2, NCOA1, NCOA6, NEK6, NFAT5, NFIL3, NID2, NKAIN2, NLGN1, NOX4, NPC1, NPPB, NRAS, NREP, NRG1, NRXN1, NRXN2, NRXN3, NSFL1C, NSUN3, NT5C2, NTHL1, NTM, NTNG1, NUCKS1, NUDCD3, NUP210, NXPH4, OGFOD1, OLA1, OLFM1, OPCML, OPRM1, OPTC, OTUD7A, P2RX4, PA2G4, PACS1, PAFAH1B2, PANK4, PARD3B, PATJ, PCDH7, PCDH9, PCGF5, PDE1C, PDE4B, PDE4D, PDS5B, PDXDC1, PDZRN4, PEPD, PFKFB4, PGPEP1, PHACTR1, PHF2, PHF20L1, PHF21A, PIGK, PIK3C2G, PJA1, PJA2, PLA2G6, PLAGL2, PLCB1, PLCB4, PLCL1, PLD2, PLEKHG4, PNPLA7, POC1B, POC5, POM121, POMGNT2, POU2F1, POU6F1, POU6F2, PPARG, PPFIA3, PPP1R3A, PPP3CA, PPP6R3, PRKCB, PRKCH, PRKG1, PRKN, PRMT2, PRMT6, PRMT7, PRPH2, PRRC2C, PRSS37, PSD4, PSME4, PTP4A1, PTPN2, PTPRD, PTPRM, PTPRN, PTPRN2, PTPRS, PURG, PXK, QPCTL, RAB21, RAB27B, RAB3GAP1, RABGAP1L, RAC1, RAI1, RALYL, RANBP17, RAPGEF3, RASA2, RBBP6, RBFOX1, RBM19, RBMS1, RCAN2, REEP3, RELN, RERE, REV1, REXO1, RFT1, RGS12, RGS17, RLF, RMDN1, RNF103-CHMP3, RNF144B, ROBO1, ROBO2, RORA, RPH3A, RPS6KA5, RPTOR, RSBN1L, RSRC1, RSU1, RTN4, S100PBP, SALL3, SALL4, SCARB2, SCN2A, SEMA4D, SEMA6C, SEMA6D, SETBP1, SETD5, SF3A2, SGCZ, SGMS1, SH3RF3, SHTN1, SIGLEC9, SINHCAF, SKAP1, SKAP2, SLA2, SLC10A7, SLC14A2, SLC25A26, SLC25A37, SLC30A8, SLC39A8, SLC4A10, SLC6A4, SLC9B1, SLCO3A1, SLIT2, SLIT3, SMCO4, SMG6, SNX19, SNX4, SORBS1, SOS2, SOX5, SP4, SPATA18, SPHKAP, SPRY3, SRGAP3, SSBP2, SSBP3, SSH2, SSR3, STAG1, STK24, STK33, STK39, SULF2, SUPT3H, SWI5, SYT10, SYT14, SYT16, SYT3, TAF4, TAFA2, TAL1, TBC1D21, TBKBP1, TBX18, TCAIM, TCERG1L, TCF12, TCF20, TCF7L2, TEF, TENM2, TEX29, TFAP2B, TFDP2, TGFBRAP1, TKTL2, TLE1, TLE4, TMEFF2, TMEM18, TMEM196, TMEM219, TMEM26, TNIK, TNRC6B, TNRC6C, TOM1L1, TOMM40, TOX3, TPCN1, TPD52L2, TRAF3, TRAFD1, TRDN, TREM2, TRIM35, TRIM65, TRIP11, TRIP12, TRPC7, TRPM3, TRPS1, TSNARE1, TTC12, TTLL11, TTLL5, TTLL7, TTLL8, TUSC3, TWF2, UBASH3B, UBE2R2, UBE3D, UBXN7, UGGT2, ULK4, UNCX, USP37, USP53, UTP4, VEGFA, VGLL4, VIRMA, VIT, VPS11, VSTM2L, WDR20, WNK1, WWC1, XIRP2, XXYLT1, YEATS2, YWHAB, YWHAZ, ZBTB16, ZBTB20, ZBTB35, ZBTB7A, ZBTB7B, ZBTB7C, ZC3H3, ZC3H4, ZC3HAV1, ZCCHC7, ZDHHC21, ZFHX3, ZFPM2, ZMIZ2, ZMYM2, ZNF101, ZNF169, ZNF436, ZNF771, ZNF821, ZSCAN31, ZSWIM6, ZWILCH, ZZZ3

Column: 41576_2021_Article_414.nxml--Gene_symbol_name_Gene_ID
Genes (14): ADCY3, AGRP, BDNF, KSR2, LEP, LEPR, MC4R, MRAP2, NTRK2, PCSK1, PHIP, POMC, SH2B1, SIM1
